Gene lists read by software from the paper's tables and supplementary files (Rummagene). Names were converted to human gene symbols, whatever the organism studied; row order is not kept.

Genes (5): MYO7A, ABCA4, CHM, MERTK, RS1
Column: v1.xml-Table_3-Gene

Genes (8): GUCY2D, CEP290, CNGB3, RS1, RPGR, RHO, CHM, CNGA3
Column: v1.xml-Table_4-Gene

Paper: PMC4655604
